Paper: PMC8204870
Gene lists read by software from the paper's tables and supplementary files (Rummagene). Names were converted to human gene symbols, whatever the organism studied; row order is not kept.

Column: EMBJ-40-e107608-s007.xlsx-XL-MS_TRAPPII-Table_EV1_-_Crosslinking_mass_spectrometry_data_-_residue_distances_TRAPPII
Caption: spectrometry to identify lysine residues in proximity to each other (Fig 1E and Table **EV1**)  Table EV1  Click here for additional data file
Genes (7): TRAPPC1 TRAPPC10 TRAPPC2 TRAPPC3 TRAPPC4 TRAPPC5 TRAPPC9

Column: EMBJ-40-e107608-s007.xlsx-XL-MS_TRAPPII-Unnamed_1
Caption: spectrometry to identify lysine residues in proximity to each other (Fig 1E and Table **EV1**)  Table EV1  Click here for additional data file
Genes (8): TRAPPC1 TRAPPC10 TRAPPC2 TRAPPC2L TRAPPC3 TRAPPC4 TRAPPC5 TRAPPC9

Column: EMBJ-40-e107608-s007.xlsx-XL-MS_TRAPPIII-Table_EV1_-_Crosslinking_mass_spectrometry_data_-_TRAPPIII_cross_links
Caption: spectrometry to identify lysine residues in proximity to each other (Fig 1E and Table **EV1**)  Table EV1  Click here for additional data file
Genes (9): TRAPPC1 TRAPPC11 TRAPPC12 TRAPPC13 TRAPPC2 TRAPPC3 TRAPPC4 TRAPPC5 TRAPPC8

Column: EMBJ-40-e107608-s007.xlsx-XL-MS_TRAPPIII-Unnamed_1
Caption: spectrometry to identify lysine residues in proximity to each other (Fig 1E and Table **EV1**)  Table EV1  Click here for additional data file
Genes (10): TRAPPC1 TRAPPC11 TRAPPC12 TRAPPC13 TRAPPC2 TRAPPC2L TRAPPC3 TRAPPC4 TRAPPC5 TRAPPC8
